Gene lists read by software from the paper's tables and supplementary files (Rummagene). Names were converted to human gene symbols, whatever the organism studied; row order is not kept.

Genes (5): ITGA2 COL12A1 MMP14 PLAU GAPDH
Column: 41598_2025_Article_97629.nxml-Table_2-Gene_name

Paper: PMC11992124
